Gene lists read by software from the paper's tables and supplementary files (Rummagene). Names were converted to human gene symbols, whatever the organism studied; row order is not kept.

Genes (572): PARD3B, PIWIL1, ENKUR, ZNF525, ZBTB14, ZNF527, RGPD4, KRTAP21-3, CLDN8, CD177, ZNF878, ZNF671, NRSN1, PBX1, SOX11, ZNF586, BACE2, MBL2, ZNF566, MAN2A1, ZNF880, C8orf34, PLXDC2, KRTAP6-3, PTPRD, LMCD1, ZNF345, ZNF470, VN1R4, ZNF569, NDN, CTNNA3, PSG1, ZNF577, ZNF607, ZNF101, SASH1, SNX19, ZNF587, ZNF83, ZNF550, ADCYAP1, ZNF677, ZNF735, PSG7, ZNF71, TTC39B, OLFM2, MAGI2, ZNF724, ATPSCKMT, ZNF709, PRAMEF4, ZNF714, GNAL, ZNF791, LRIG3, CSMD1, TMEM114, SPANXC, PACRGL, ONECUT1, NUPR2, ZNF665, ZNF816, ZNF160, ZNF530, ZNF8, WDR87, ZNF493, ZNF571, GRIK1, KRTAP13-2, SPATA19, OR7G3, FZD10, ZNF615, ARHGAP44, CMPK2, LYPD5, ERVV-1, TMEM200C, THNSL1, OR4M1, KRTAP19-2, ZNF728, KRTAP27-1, ZNF462, KRTAP20-4, UBE3A, AKAIN1, PPP2R3B, SEMA5A, PSG3, ZIK1, ZNF229, ZNF600, ZNF350, ZNF558, MAGEL2, ZNF730, CCDC171, ZNF132, NFIB, ZNF285, OR7G2, STX2, SACS, ZNF90, LMX1A, ZNF548, TAS2R1, ID4, ZNF391, ZNF418, KRTAP22-2, CAV3, ZNF284, ZNF264, OR4N2, PRAMEF9, GAREM1, ZNF233, TP53TG3D, ZNF813, OCA2, ZNF221, MC3R, CEACAM20, NPAP1, ZNF564, EEF2KMT, SGCG, TRAPPC2B, ZNF430, ZNF440, HDGFL1, ZNF91, ZNF274, LARGE1, MBD3L1, ADAMTS16, INPP4B, PEG3, ZSCAN4, ZNF551, ZNF875, KRTAP20-3, USP17L2, ZNF442, LRRC30, SIPA1L3, ZNF43, POTEH, TIAM1, PSG2, ZNF625, REG1A, PRAMEF6, SNURF, ZNF552, ZNF420, KRTAP26-1, HHIPL2, ISX, NTNG1, TASP1, PRAMEF12, ADGRL3, DGCR6, ZNF317, DPRX, CFAP107, ZNF45, TBX15, ZNF850, ZNF808, ANKRD30BL, GABRB3, CHRM3, ZNF211, KRTAP19-5, HNRNPCL3, ZNF610, ZNF559, ZFP82, ZNF304, ZNF439, TMEM200A, AMER3, SLC35G4, ANGPTL6, AACS, PXDNL, ZNF606, SPANXD, LAMA1, GPR39, SEMA6D, ZNF324, ZNF490, OR4Q3, GATA3, ZNF429, DUXA, AUTS2, ZNF573, SPANXA1, ZNF184, WARS2, DHRS3, AADACL4, SLC27A5, ZSCAN22, ZNF613, CXADR, ATP8A2, ST6GAL2, POTEJ, BNC2, ZNF480, ZNF234, MTNR1B, ZFP28, ZNF679, ZNF471, ZNF841, ZNF506, TYW1B, ZNF180, ZNF616, ELAC2, SNRPN, ZNF585A, SSUH2, RRAGB, USP17L7, OR7G1, ATP13A1, ZNF543, LDOC1, PITX2, ZNF749, PRAMEF1, ZNF28, ZNF347, ZNF763, AQP4, LRRTM1, VN1R1, YJU2B, OR11H2, ZNF700, TMEM132B, ZNF468, ASTN2, ZNF100, KRTAP20-2, SHISA2, PRKG1, ZNF578, ZNF585B, SPANXB1, ZNF570, ZNF404, ZNF584, SNTG2, ZNF528, ZNF568, GABRG3, ROBO1, ZNF765, CHST9, ZNF816-ZNF321P, WWOX, KRTAP6-2, SMIM17, NR2F2, ZNF562, VCX3A, MPPED2, KRTAP21-2, PSG8, ZNF567, DMRT2, ZNF563, RBFOX1, LGALS9B, ZNF177, ZNF701, KRTAP7-1, CELF4, ZNF766, OR1M1, ZNF208, KRTAP19-1, TEX101, ZNF823, UBE2E2, C19orf18, SHOX, CNTNAP2, KIF16B, HNRNPCL1, PRAMEF7, GPC5, AADACL3, OR7D4, PXDN, ZNF491, KDR, ZNF416, KRTAP19-6, TENM2, PSG11, KRTAP20-1, ZNF331, L3MBTL4, RNF225, RBMS3, ZNF460, ZP4, FAT3, ZNF117, CYP2C9, KRTAP8-1, ZNF432, ZNF14, ZNF112, OR7E24, TRPM3, ZSCAN18, RAD18, KRTAP13-4, RDH8, KRTAP15-1, ZNF772, SAMD3, CYP2C19, ZNF382, OPCML, ZNF845, DSCAM, CTNND2, ZNF224, ZNF611, ZNF426, PRKD1, ZNF836, NR3C2, BMP4, KRTAP25-1, SPATA31D1, KRTAP24-1, ZNF835, FAM86B1, HERC2, NTM, KRTAP21-1, CNTN3, ZNF699, ARHGAP10, ZNF708, ALG1, REG3G, IGSF9B, ZNF320, ZNF154, PRL, ARHGAP28, ZNF649, A1BG, ZNF626, PIN1, CACNA1A, ZMAT4, ADAMTS1, ZNF446, AGTR2, ZBTB45, AURKC, ZNF547, OR2Z1, VN1R2, ATP23, CALN1, ZNF799, ZNF776, FSCB, FREM1, ENPEP, ZNF790, FPR3, NOL4, ZNF461, DCDC1, ZNF761, HNRNPCL4, RAB12, ZNF121, CYP2C18, PAPPA, ZNF225, OR4N4, KRTAP11-1, IGSF5, CTNNA2, ZNF682, ZNF226, REG3A, ZNF773, OR4M2, KCNIP4, DNAH14, ZNF256, RGS6, SYN3, ZNF20, TMEM132C, ZNF738, PSG5, ZNF587B, ZNF230, NPAS3, ZNF283, ANKRD30A, WDR72, ZNF383, ATP10A, ZNF727, SHFL, LRRC4C, ZNF441, ZNF667, ZIM2, MYT1L, ZNF92, ZNF486, KRTAP23-1, ZFP14, SPANXA2, ZNF253, ZNF443, ZIM3, ZNF544, FBXL12, ZNF17, RIMBP2, OXTR, GPR148, SPTLC3, ZNF814, PUDP, MN1, ZNF846, ZNF417, NCKAP5, ZNF559-ZNF177, COL5A3, KRTAP19-7, MYOCD, TMEM18, ERVV-2, HNMT, PSG6, CHCHD2, ADAMTS5, ZNF560, KRTAP22-1, NRG1, ZNF69, ZNF793, LMNTD1, IL15, ZNF837, ZNF614, FZD8, USP29, KRTAP13-1, ZNF540, ZNF627, RPS5, UBL5, NPR3, DLGAP1, TMEM132D, PRAMEF8, ZNF844, ZNF227, ZFP30, MAN2B1, ZNF529, MAP2K4, KRTAP13-3, PRAMEF11, ZNF431, ZNF736, ZNF235, MKRN3, DCDC2, ZNF44, KRTAP19-4, ZSCAN1, PTPRT, ISM1, CBLN4, ZNF329, GALNT17, CYP2C8, ZNF93, PARD3, ERV3-1, PPDPFL, ZNF85, ZNF497, OR11H12, SPATA31D3, IRX1, PRTFDC1, PPP2R1A, ZNF136, ZNF223, KRTAP6-1, KLF8, ZNF155, ZNF266, ZNF324B, LYPD1, ZNF433, KRTAP19-8, TPO, ZNF549, REG1B, MACROD2, ZNF134, ZNF260, IRX2, MUC16, SOD1, ZNF737, ZNF135, NLGN4X, ZNF534, ZNF222, CHL1, B3GALT5, GABRA5, KIAA1328, CNTNAP4, SAMD5, PCP4, CDH2, FOXR2, GJD4, PSG4, GRM7, RYR2, CLDN17, OR7D2, ZNF419, CCNY, ZNF561, PRAMEF2, ZNF415, PTPRM, GLT1D1, RORA, ZNF829, PSG9, ZNF805, KRTAP19-3, NRXN3
Column: pone.0173723.s008.xlsx-A_genes_in_dLOCKs-granulocyte_CD34__alpha0dot01
Caption: Table A in **S7 Table**  Gene sets.This file contains ten tables labeled A–D.(XLSX)  Click here for additional data file

Genes (2334): DACT2, GCNT7, CTAG1A, TBC1D25, HS3ST2, PCDHB12, B3GAT1, SSX1, ZNF805, PRB4, POR, CYP19A1, DOK7, PEPD, ASS1, EVI5L, CERS3, PCDHB2, ZNF433, UGT1A9, DAPK3, CHFR, RCVRN, PCDHGA11, ZFPM1, CCDC198, CYP4A22, CXCR3, HSF2BP, KEL, HDAC4, CLIC2, BAGE4, GBX2, TULP2, FOXP3, USP43, FZD8, ZNF519, ERVMER34-1, PABPC1L2A, SGCG, ERAS, GARIN5A, MYEOV, NAPSA, LILRA1, ZNF728, EPSTI1, SPINT3, SLC29A4, TNR, ACSM5, TMEM192, SERPINA3, MX1, MEX3C, VAT1L, HS3ST3B1, EPPIN, TRMT44, SCFD2, GAK, FAT1, RBAK-RBAKDN, SEC22C, RPS7, PCP2, ATCAY, KRT38, FRG2C, SOX1, ZNF274, DEFB118, FAM209B, OR4C3, LRRC56, SDK1, HERC2, ZNF816, ZNF454, DIAPH1, KIF6, MAPK9, SLIT3, CCBE1, CRHR2, PUDP, RPS6KA4, OR7G3, ZMYND8, SUGP1, PCDHA3, SCGB3A1, TOLLIP, C16orf46, MZT2A, PRSS55, IGF2R, MBTPS1, CELF4, HK3, SORCS1, EVC, ZNF480, GRAMD4, TBC1D3F, KRT35, LILRA2, MSH6, ZNF20, AMBP, TMEM240, F2RL3, CCDC74A, CSAG1, ZNF627, PPP1R3F, NKX6-2, CIMIP2C, CHST8, KRTAP17-1, TLK2, ZNF107, ZNF536, SLC35B4, ZNF350, TUBGCP3, LCN9, DPEP1, MTPN, ANKRD30A, STX8, WFDC8, ZNF302, KCNJ18, DHRS7C, ZNF177, DENND2A, PCDHAC2, SPTB, CPA4, CCL25, MUC20, AURKC, TP73, LCE6A, NLRP13, ZNF12, MRPS6, LYST, MAGEA2, KIR3DL2, WFS1, GLOD5, CYP3A5, FRMD4A, GPKOW, BGN, ADAMTSL2, ZNF585B, KLHL30, LRRC3, ZNF791, ATF7IP, TBL1X, DLGAP4, KRABD5, COP1, OR9A2, GLT1D1, PDGFA, SYDE1, DNAH9, MYBPC2, RFX8, FERMT1, RRM2, FRG2, SLC38A5, RFPL2, CAPN8, KRTAP10-3, FAM135B, GAL3ST2, CRACDL, ZNF317, SPATC1L, ZSCAN18, ZNF716, ZNF92, CALML3, CT47A3, FAM209A, EPHB1, SYNPR, ZNF517, LAMA5, SLC37A1, SPIDR, ZNF230, CPA5, SLC2A10, TCERG1L, CYP4A11, ATP10B, SPATA18, GJB6, MEFV, COLEC11, WFDC10B, TRPV3, TPSD1, SIGLEC16, GJB4, RAX2, MAPK4, POLN, TINCR, PCDHGB4, CTAGE1, FN3KRP, CCDC33, XAB2, ARHGAP8, MRO, SLC45A2, F8A2, SCGB2B2, WDR87, NLRP4, TIMP1, MTRES1, OR14J1, ADPRHL1, ZNF707, UBL5, HAPLN4, ATAD3C, BOD1L2, ZNF226, KCTD7, SUV39H1, SULF2, ZNF256, SMIM31, ZNF783, ETFBKMT, KCNJ6, CDC42BPB, GLB1L2, NLRP7, NKD1, PTPRJ, BAIAP2L1, CHRNA4, MUC16, PCDHA10, ZNF660, SERPINA1, DLG5, CYP4Z1, ARHGEF7, SPRR2A, ZDHHC9, PCDHGA12, AMN1, TSNARE1, CST5, RENBP, COL6A2, SASH3, ZNF460, GLT6D1, MX2, BAGE5, ARAF, IFT52, TPGS1, FGFR2, FNDC1, C1orf94, KIF25, EEF1A2, AGAP1, PRKCG, ZNF562, ZFP82, TEX36, SCARA5, KLK7, F7, SYNDIG1, FAM24B, GAS7, ZNF792, CYP3A4, APBA2, MYL5, DMRTC1, THNSL2, TMEM178B, DUSP26, BCL11B, GLDN, XKR6, TAS1R2, TRPV6, THBS2, DAB1, UNC79, BHLHA15, MECP2, NRN1, ASPDH, ZSCAN32, AADACL4, EHMT1, SLC41A3, SLC7A9, KRTAP5-9, SLC36A2, MRPL45, ZNF835, MYT1L, KIF4A, RIMBP2, ZNF57, ZNF354B, SEMA5A, WWOX, NAA60, ROR2, MAN2B1, FAM20C, SNURF, SLC1A6, ADAMTS7, BAX, CST4, ATPSCKMT, UBE2V2, GIMAP7, AXDND1, SOX8, MSH2, ARHGAP4, ACSM2A, CTAG2, ATAD3B, TRAPPC9, PRRG3, KNDC1, ZNF329, ADCK1, SPATA31C1, NAT2, ZNF441, IFT38, SEC14L4, PARM1, MROH2A, SIN3B, TMEM35B, RPL39, DDX11, ARSL, IPO5, KCNK1, MAS1L, MAGEA12, MINDY4, KLHL3, TVP23C, MRPL54, SLC25A5, MAP2K3, PANK3, ZNF445, SMOC2, NTM, NDUFS6, SLC49A3, CT47A6, FAM236A, KCNK17, WNK3, OR4X2, TSHZ2, DNAAF11, SLC25A2, DLL1, ADCY8, PDILT, CT47A5, ERICH1, IGSF21, CPT2, KIF12, FZD10, RBFA, UGT1A5, CALML5, NRXN3, POLD2, SHISA6, TDRP, OC90, ZNF814, TPSB2, SIPA1L2, CYP11B2, FRMD1, ZNF71, GAS6, CYP3A7, BMP7, ZNF121, MRFAP1, B4GALNT4, ZMYM3, OR2J2, TMEM98, SOHLH1, MTNR1A, JAKMIP3, PTPRU, ASB1, KRTAP10-5, LYZL4, SCN5A, ADAM12, SND1, CCL24, EDA, THOC2, USP31, GALNT9, SALL1, ZNF69, ELK1, RTN4RL1, SHANK2, ENTHD1, FTO, NCAN, ARHGEF10, TNFSF14, DPRX, OTOG, MBD3L1, AFDN, RAB20, ZNF75A, MAGEL2, CNPY1, C8A, ARHGEF10L, ARHGAP44, OTOS, PTGR3, SOX9, PTPRT, CD99L2, ADGRA1, RBFOX1, AWAT2, SLC24A4, AJAP1, POU3F1, AMN, LMTK2, PRAF2, SNED1, IRF8, TEX28, GDI1, NXN, PSPN, KRT14, REM1, ATF7IP2, ZNF285, DPYSL4, ZNF679, UBE2G2, ZNF547, SPRR4, FAM50A, FARS2, ZNF566, PROM2, LILRB1, SPACA3, SCIMP, PRAMEF11, CHRNB3, PLEKHA4, C2CD4C, JMJD7, KIR2DL1, VAPB, LY6D, JMJD7-PLA2G4B, JAKMIP1, ZFP92, NCS1, ASB18, FRG1, AUTS2, TRAPPC5, PCDHB1, BARX1, TBC1D3K, SLC22A2, C1QA, NWD1, BORCS8-MEF2B, ZNF234, GCK, ZNF239, PRR23A, RSPH14, EHD3, TMC5, CDK10, ATP2C2, CTDP1, ZNF587, LRRC14, PNPLA6, SLC22A12, STEAP3, OSCAR, ZNF793, LCE2B, S100A7, MZT2B, ADAMTS2, BANP, FIZ1, UTP14A, NINL, ASPA, PKNOX2, FGF4, CST1, ZNF564, PLEKHG4B, GSG1L, WDR83, KPNA7, FCER2, RESF1, PEG3, LRCOL1, TRIM16, PAEP, OSBPL11, ZNF181, CRYAA, ZNF717, ZFP3, TAF7, MRPL36, MTG1, ALG1, SERPINA6, PRKCA, CPSF2, CDYL, TNRC18, CACNG4, S100A8, ZNF266, ZIM2, SYT17, SEC23IP, SFSWAP, OR2AE1, GPR108, SEC14L6, GALNT17, CACNG7, CTSH, TIGD7, KRT37, CTXND1, PRKAG2, OTUD5, TCL1A, KCNU1, KCNK2, SHFL, HMX1, HCN2, ZNF331, TYW1, BDKRB2, TVP23C-CDRT4, GALNT14, CRYL1, ZNF160, MAGEA4, MAGEA9, RASGRF1, NCK2, SLC6A1, ACTRT2, PCDHGB5, MYT1, CT47A1, ZNF573, IZUMO2, TPTE2, RXFP3, ZNF579, SLC6A3, INTS15, GPR83, SERPINA9, PCDHB7, PCNX1, PRR5-ARHGAP8, PCDHB6, TRIML1, SSU72, AQP12A, AGBL1, SUMF2, KRTAP10-6, ZNF682, TPTE, ZNF222, OPCML, PRSS21, RFPL4AL1, ALDH1L1, MOCS1, SPPL2C, FAM216B, LCE1B, ZNF600, GHITM, EDRF1, SBK2, PCDHAC1, ZNF44, DEFB119, LRTM2, ZNF490, ZNF607, ZNF648, IGSF9B, GIMAP6, KLHL29, TOX3, ZNF670, SLC6A12, CPA2, UPF3B, NSDHL, CACNA2D3, KRTAP5-8, TCL1B, WNT5A, ZNF135, OR2H1, ZNF354C, OPN1LW, CYP2C19, ZNF32, TJP3, EFR3A, CPNE7, POM121L12, BSG, RASL11B, KRT36, TCAIM, PRICKLE1, RPS21, NECAB2, KRTAP16-1, CYP2A7, BRD9, GRK1, WDR7, GJB5, CXorf65, SFTA2, JOSD2, A1BG, CNIH3, SHANK1, BPIFA3, PODN, SLCO2A1, CT47A2, ZNF618, TAF1, PNPLA7, SAXO5, SNRPN, ZMYND11, GABRD, KIF26B, NTN1, PCDHGA2, IL22RA1, ARMH4, GP2, FAM53A, ZNF112, TRPM8, ZNF417, LRRC28, DAPK1, SPTBN5, CPAMD8, SPIB, MYO5B, TWIST2, PCDHGB1, KIR3DL1, ERC2, MCOLN1, DDX51, IDUA, NHSL2, PCGF3, OPN1MW, PCDHA6, ZNF777, GNG13, FOXL2NB, GDF10, ZNF407, ANKRD34C, FAHD2A, MYL7, FAH, ZNF699, DPH7, ZNF488, ALG1L2, KLF15, TPGS2, ZNF559, GNAZ, RGS9, BPIFB2, ZNF587B, MAEA, ZNF599, PAPOLB, RNF122, PRR23B, BOD1, SLC18A3, SOFU1, MPPED1, TEKT4, TSGA10, GGT1, GRM6, ZNF713, SLC35F3, PRKCZ, C1QL2, PABPC1L2B, ARR3, P2RY4, SYT3, ZNF223, TMEM38A, ALKBH7, SLC6A19, GALNT11, PCSK1N, CLXN, SLC22A1, ZNF568, OR10C1, VPS13D, ZNF485, LCE2D, ZNF200, SSX3, ZNF714, HYDIN, HRAS, S100P, ARSH, TOX2, HIP1, APCDD1L, ABCD1, COBL, MYO1F, PIRT, CAPN14, INHBB, AXIN2, ZNF286A, FBXO21, TMEM45B, TIMM17B, YTHDF1, TRIM24, ZNF347, KCNQ2, RFC3, ZFP41, NCAPG2, FBXO25, ARSF, AGXT, TMEM209, UGT1A3, VIPR2, SLC35F4, WFDC10A, SEC61G, FHOD3, RBBP8NL, FAM168B, OR1I1, RFXANK, SPOCK1, ERFE, COL22A1, DPP6, SERPINA4, ZNF563, METRNL, CLEC4M, SPINT4, KRTAP10-7, FBRSL1, EIF2AK3, HSFX1, CT47A8, MADCAM1, PRR23C, ADAMTS16, CAMTA1, ZNF514, LY6E, EXD3, ZNF671, FTSJ1, FEZ1, ZNF470, LCE1D, SNTG2, ZNF516, SPACA7, PRKCB, SLC15A4, OGDHL, LCE1E, PRAMEF12, LCE1F, HCN4, AQP12B, PRR23E, SMPD4, CFP, SPMIP9, NLGN3, SHISAL1, PLPP2, FANK1, WNT9A, AADACL3, SHH, DISC1, ZNF853, PCDHA5, MAPKBP1, CXCL12, CHRNA6, ZNF497, PRB3, LYPD1, CYP4V2, KLK10, SMCP, GAB3, PLA2G4B, SLC5A3, SYP, ZNF492, GTPBP4, CCDC22, SLC6A8, MT1HL1, PSAPL1, XPNPEP1, PRDM16, KLKB1, IFNLR1, ATP8A2, ZNF766, ZMIZ2, LRRC4, ZNF836, FAAP24, ADCY1, KLK9, ZNF677, VWA5B1, PDZD11, DYSF, GCSH, GALNTL5, BPIFA1, AGTPBP1, BOK, CRMP1, ZNF816-ZNF321P, APLN, STK25, ANGPTL6, ATP2B3, ZNF524, MED12, PLA2G2D, CEP290, EIPR1, CBFA2T3, ADNP2, FCN2, KLK5, EBP, SNTN, ATMIN, SPP2, SLC35A2, CT47A12, DUXA, DHDH, IRX4, PCDHB9, ROPN1B, NSMCE4A, KIR2DL3, ZNF544, GSC, CCNQ, ADRM1, TUBA3E, LONRF1, D2HGDH, NR2C2AP, ZNF813, TARM1, GPR26, SLC45A1, ZNF721, STXBP2, CLPP, PTDSS2, PLA2G2E, KRTAP12-1, GPR139, MRFAP1L1, ZKSCAN7, ZNF528, SYN1, CNTNAP2, UGT1A1, ACOX3, NCR1, GPR35, SSX4, PCDHA11, KRT32, NKAIN1, CASP14, DLGAP3, PAPPA2, GAN, EMC10, NONO, ASMTL, BTBD16, MFSD11, FBN3, LILRB4, H3-5, ZNF558, ENTREP2, ZNF727, CPLX2, CPZ, PLA2G2C, KCNG2, TLN2, RIPK4, MMD2, PIERCE1, PCDHB16, PHKG1, ZNF695, NEU4, ECRG4, SCRIB, KCNMB2, CYP26B1, GINS1, PCMTD2, MMEL1, KCNMB4, ZNF7, CAMSAP3, BCOR, ADORA2B, PLXNA3, PCDHA4, JRK, RBM3, PORCN, CPPED1, CYP2F1, MYBL2, SLX9, PKP3, GRIN2A, POLDIP3, MAFA, ZNF540, PRDM2, ATP6AP1, TLR5, SKA1, LRRC49, HAUS7, TBC1D3H, RNASEH1, OGDH, ALPK3, BPIFB6, CYP2B6, CST7, OBP2B, C10orf90, DMBT1, GIMAP8, PRIM2, C6orf118, WAS, MAGEA11, KIR2DS4, ZNF616, PCDHB15, ZNF182, TREX2, KRTAP10-2, KCNF1, NUPR2, ZNF552, TMEM132D, ZNF235, MRPS5, BTNL9, PUF60, LCE3C, ANO1, PPP2R2C, SLC13A4, ZNF613, FBXW10B, SORCS2, LYPD2, ZNF320, OR1M1, TBC1D3C, RADIL, NLRP8, GREB1, ZNF875, ZNF28, TTLL10, MAP2K4, PHKB, KRT15, ABCC12, CPLX1, SPRR1B, MKRN3, ZNF530, LYNX1, UGT1A7, FAM120C, TJP1, SHISA9, MTR, SNX12, GFPT2, ZFP2, POTEF, KPRP, KCNQ3, HHLA1, IDI2, S100A9, IZUMO1R, CYP2C18, ZSWIM7, NSG2, GAL3ST1, TRPM2, FATE1, OCA2, AHCTF1, GOLGA7, RFPL3, FTCD, NOTCH3, SLC25A43, CAMK1D, SPRN, TDRD12, ZNF606, PCDHGA3, BTNL3, NKX1-1, TBC1D3L, NSMF, PMS2, OTOF, ZNF134, PLA2G2F, WSCD1, NPAS2, ITPRIPL2, RGMA, SSX5, LCE1C, NAA10, LGSN, SLC35D2, KRTAP12-2, CENPN, TFCP2L1, TMEM238L, TAS2R1, KCNQ1, MTUS2, SPATA19, ACTL8, FPR3, MAP1LC3C, KRTAP12-3, MYO16, PACRG, CT47A11, KCND3, ERVV-1, PRSS41, NLGN4X, SLC5A1, ASAP1, CTSL, IRF4, PRB2, TPSAB1, AGXT2, RNF126, LRRC27, EPN1, LCE3A, ZNF229, ZNF623, BCO1, PGBD5, TNFRSF18, AGK, LRRC24, HGFAC, CACUL1, AMACR, SPRR1A, DUSP9, GHRHR, ADGRE1, OBP2A, ZNF221, IGFBP1, LPCAT1, PSD3, USH1C, EGFR, NPHP4, SYT15, SALL3, LRRC3B, CDK5RAP1, CUZD1, MAN2B2, RHBDD2, CEP104, ZNF264, CACNA1E, ZFP42, CYP2S1, SPRR2D, RAP2A, KRTAP5-11, GRTP1, ZNF865, LRRC4B, PDZD4, DNASE1L1, ZNF736, HTR5A, KIR3DL3, RAN, FAM9B, ARHGEF4, COL20A1, MIER2, TENT5C, RYR1, KCND1, ZNF841, SACK1H, PCDHGB6, BRINP1, ICOSLG, UGT1A10, XDH, ZNF254, WFDC9, PSCA, EN1, TPO, UNC5A, AKR1D1, RDH8, CFAP53, TUBB6, PCDHA2, BEND3, FAM120B, SNORC, WDR13, ZNF468, MAB21L4, CYP2A6, PCDHB14, BIN1, PCDHB3, OTUD7A, GRM4, RAB28, GPRIN2, FGF22, SPACA5, RXRA, TUBA3D, GABRQ, RASGEF1C, ZNF765, NOS1, C3, SPHKAP, SHLD2, PTPRB, F10, AP2A2, NPSR1, WWC3, CLPTM1L, SPSB1, ZNF248, MBD3L5, CDH4, TNS3, ATP5ME, CDK5RAP2, UQCRFS1, NKD2, ZNF554, AFAP1, PHACTR3, SHPK, SERPINA5, ZFR2, ASIC2, BDNF, CCK, SCART1, ZNF180, KRT34, UBL4A, ZNF250, PTPRN2, LINS1, BPIFB4, ADARB2, QRSL1, SPRR3, OR6V1, TUBA3C, CFAP46, KIAA1671, KIF26A, ANKRD30B, UGT1A8, SSTR2, SPMAP2, SFRP1, SBK3, PLXNA4, DYNC2I1, OBSCN, RNF32, LRPAP1, DEFB131A, LY6K, HIVEP3, LAIR2, TMTC1, CEP41, LCE2A, CIDEA, KRTAP5-10, PAX1, GIMAP2, KRTAP10-1, CBLN4, CIMAP1D, C16orf95, ZNF735, VRK3, FAM78B, HEPHL1, SRRM4, COMMD5, PCDHA1, RPH3AL, ZNF665, CCDC3, JPH3, TRPV4, KDM5A, LCE2C, CAMK2N1, ZNF837, SLC9A3, PLD5, LSM14B, MCM10, KHDRBS3, NLRP2, EVC2, ZNF197, SHOX, LRRC61, MRPS2, ZNF799, XPNPEP2, GATA5, GOLGA3, GATA1, ZNF316, SGSM1, MRPS17, KRT31, PCDHA7, SUSD4, SMIM12, ACTR3C, NOS2, COL5A1, ZNF676, CT47A10, DEFB116, PDZK1IP1, KIRREL3, ZNF577, GIMAP4, PLA2G2A, ART5, TAF4, XRCC2, CACNA1I, CABLES2, DEFB123, STX2, CNTNAP5, ZNF99, PCDHGB2, CCL26, GLI4, KLK12, ZNF233, MRC2, SCNN1G, S100A7A, BNIP3, TMEM233, CPXM2, THEM6, BPIFA2, NANOS1, H2AB3, MUCL3, BRI3BP, CT47A7, EMD, FLT4, EMP2, PCDHGA4, WFDC11, CLEC3A, KSR2, GRIK3, ATP11A, AEBP1, CTNS, NCKAP5, MSX2, ZNF16, SHC2, HMGB3, CEP112, BMPER, DRD5, CLASP1, FLNA, OR4S1, NRBP2, AHRR, PCDHGA7, NDN, ZNF571, PNMA3, PPP2R1A, DOC2B, ATP4B, CACNG1, HNRNPCL3, ZNF100, ST8SIA3, ADCYAP1R1, LMF1, LHFPL4, DEFB115, FBXL12, NTRK3, GLRX5, TRPV5, ZIK1, OR7C2, RARRES2, CEP72, PRLR, SUDS3, NPEPL1, THAP4, SRPK3, MTCL1, ADGRB1, MTMR1, TRAF3, ZNF625, PPP1R15A, BAGE, OLFM1, ATP9B, SSTR5, OR4X1, SLC36A3, PIM2, SLURP1, KCNK9, WDR45, VSTM1, GRIPAP1, ZNF443, ZNF852, ZNF17, CYP11B1, PCDHGA5, NEK10, MRPS22, OR2H2, ZNF260, ZNF225, HAUS8, FOXI3, EFCAB6, DISP3, CREG2, ZNF709, TRIML2, LCE3B, KCNK5, ZNF730, CLK4, CDH13, COX4I1, TDRD5, AP5Z1, ZNF354A, BRD1, WFDC1, ARHGAP39, CDK16, AGBL4, PTPRS, VN1R4, MED15, USP6, SLC22A3, CCDC166, ZC3H3, TEX29, RBAK, TMEM185A, PNCK, OR7E24, CACNG6, ZNF749, VN1R1, ZNF440, ACTR3B, CXorf49B, ZNF772, PXDN, PTPRF, GPR143, PIP, ZNF543, KRTAP10-9, HMGB4, GLB1L3, MUC2, SSC5D, ENPP7, OR4A47, NBAS, TRIM42, FAM90A1, CCDC74B, PROZ, NMRK2, AWAT1, AQP1, ZNF879, SH3RF3, KATNIP, KRT33A, ZNF680, TMEM130, STK32B, CT47A4, MAGEA1, GDF2, LRGUK, IRX1, NET1, MEGF11, WDR83OS, RNH1, TAC1, ZNF729, PANX1, TBX20, MATK, PQBP1, SERHL2, WFDC2, TMEM179, ZNF14, ADGRD1, TACC2, TRPV1, ZNF8, UGT1A6, EPPIN-WFDC6, FAM3B, FAM222A, XKR4, PAX7, PCDHGA9, TSPAN11, KCNT1, RAMP3, GATA6, DRC11, F8A3, TRIM61, RPL31, ZNF527, CDRT4, ZNF761, ZNF763, SGCB, SLC22A11, SERPINA11, ZNF570, KRT33B, FAM181A, TRMU, TEKT3, PIN1, MCM4, UNC5D, ZNF439, TMEM132B, CDH11, PLP2, HNRNPCL4, RETN, OR2V1, SNX20, TMEM255B, ZNF555, OPTN, WTIP, CYP3A7-CYP3A51P, C19orf81, HRH1, CST3, HTRA3, HJURP, ZNF550, TBC1D22A, SIGLEC11, ZNF549, ATP2B2, CACNG8, COL6A1, PPDPF, UMOD, XIAP, ELAC2, MYOM3, SLC19A1, CXorf49, OR2C1, MUC4, CCDC185, BCAP31, QTGAL, CYP2E1, C8orf82, MIMS2, F11, ZNF30, PLCH2, MEF2B, LCN1, NUDT7, ZNF154, PLXNB3, BRI3, POLRMT, ZNF808, MUC22, CTBP1, DLK1, STX16, ZNF846, PDE9A, PCDHA9, SERPINA10, GZMM, SCAF4, ZNF45, NPY4R, ZNF26, NGEF, ZNF83, PCDHGB7, IGLL5, H2AB1, RAB41, UGT1A4, VIPR1, SERPINA2, BARX2, CDC34, PCDHGC5, AKR1B1, UXT, INSIG1, ZNF585A, CCDC127, ZNF34, CCT8L2, CFAP107, KRTAP10-12, PCDHGA10, KRTAP10-4, GDAP2, FBXL7, NPTX2, KLF13, ACER1, CYP4X1, HSBP1, RASA3, FYB2, ZNF878, KLK11, ISX, PPP2R2D, GP6, GABRG3, C10orf120, RHPN2, MEAK7, ZNF77, TEKTL1, ELF4, RABGEF1, PEX11G, TRIM49B, SNX19, ARSD, ZNF431, ZSCAN20, KRTAP5-7, TMPRSS2, GPC1, TFE3, RYR2, PPP2R3B, ZBTB7C, SEC16B, ELFN1, GLRA1, ZNF784, TFDP1, PLEKHG3, HAPLN3, DRD1, UBD, PHF2, DCDC2C, IDH3G, KLK8, DHRS3, KIF1A, ZNF268, AIPL1, SLC12A7, TAFA5, DNAH17, L1CAM, ZNF844, NCOR2, TRPM1, TXNL4A, WNT3A, ADAMTS17, IL2RG, SSMEM1, FAT3, ING5, UBE3A, DGAT2L6, UBA2, COL27A1, TRAPPC2B, MYH14, ZNF232, TBC1D1, ARMS2, PPP4R4, CBS, SIGIRR, KAZN, KCNK16, MCEMP1, KRT19, ZNF91, NLRP5, SPACA5B, PRSS38, ZXDC, ZNF525, LRTM1, CTAG1B, CCDC60, ANO9, GJB3, CD209, HTR1E, NTSR2, CLEC4A, COL18A1, GLP2R, C14orf180, FOLH1, CHCHD2, OR11A1, SPO11, LARP4B, KRTAP10-11, ZNF586, PHF21B, CXCL13, KRTAP12-4, DOCK3, C19orf18, COL13A1, RBM28, KRT9, GLI2, MBD3L4, USP29, TFAP2C, DHCR7, TERT, CST2, BORCS8, ZNF669, ZNF596, KRABD3, USP11, DOCK1, CYP3A43, TBCD, RBP3, ARNT2, PDE6B, MAGEA3, PRB1, IQANK1, ZNF630, ARHGEF9, MUC5B, THSD4, ZNF426, OR4C45, DBH, SARDH, DLGAP2, DIO3, HACL2, PLPPR1, SUN5, SSR4, MFGE8, CACNA1A, ZNF251, ZSCAN4, CAPN13, ZNF823, PLA2G5, HTRA1, ZNF195, TTC7B, ZNF416, ZSCAN25, FGFRL1, TSPEAR, TNFRSF13B, NCAM1, ZNF548, ZNF90, MUC6, AVPR2, PCDHB11, ZNF597, EDAR, SLC10A3, COL23A1, TRIM4, PCDHB5, ZNF610, CFAP100, NUDT19, PCDHGB3, WFDC13, ZNF124, DPP10, NDUFA10, DUSP28, PRKAR1B, ARC, WDR37, ZNF358, LCE4A, KIR2DL4, MC3R, GTSF1L, SLC39A11, UVSSA, MCF2L, TUNAR, SEC14L3, ZNF136, CARD11, KLK6, CHTF18, ASPNAT, SUGCT, OR2V2, CSMD1, KCNJ12, ZNF700, CPA1, ZNF430, LYRM9, CSAG3, SLC25A33, C16orf90, SCLY, KRTAP10-10, H2AB2, C1QTNF8, ZNF429, HMCN2, PID1, B3GALT5, PLXNA1, GPATCH1, CACNA1B, ZNF442, ZNF284, BRSK2, SNX29, HS3ST4, PRXL2B, ITGB1BP2, ERVV-2, CIB4, NSMCE3, PKNOX1, LAMP1, GABRE, COL5A3, TMED3, LRRC14B, ANKRD30BL, VAV2, GML, HSD17B3, IVL, OMA1, BPIFB1, NALCN, ZNF98, ZNF419, MYOCD, CACNA1H, PDE10A, KIAA1328, SHROOM2, ZNF185, PRIMA1, CHRNA10, C1orf174, OR7D4, HSPB8, SPATA22, RDH13, KIAA1217, OTUD6A, ZNF155, DAAM2, PNMA5, DEFB124, ZNRF4, GYPC, TM6SF2, RGS12, CACNA1F, ZNF487, SSX4B, ZNF174, SCNN1B, ZSCAN22, DNAJB6, MAGIX, INPP5A, GRID1, NTSR1, ERCC6L2, TNFSF11, DFFB, UBXN10, ZNF211, DEFB121, OLFM2, ZNF560, ZNF556, C8B, CFAP74, STK32C, PCDHB10, CEP89, PRSS22, ZNF605, ZNF726, CHMP1A, TBC1D8, RFPL4A, MAGEA9B, POLM, SLC6A18, MAGI2, PHF8, ACKR3, KRT16, SPATA33, ZNF565, IRX3, DYRK1A, ZNF569, SMIM7, GJB1, TENM4, CYP4B1, SLC1A7, GM2A, SPATA31E1, ALLC, PCDHA13, KRT17, ATG2B, PCDHGC3, RBFOX3, PCDHGA8, ZNF146, PARG, RNF212, INMT, EI24, APBA3, CRHR1, CSMD2, ZNF2, ASTN1, MAPK15, DNAAF5, CHAT, MAD1L1, GCNA, PCDHGA1, BDKRB1, ZFP14, PARVG, DIP2C, FARP2, COL4A2, CACNG3, CAMSAP1, ABR, LHFPL7, LAGE3, EPS8L1, C16orf82, ACAN, ZNF611, MOB2, ANKMY1, MAGEA6, ZNF486, ZSCAN1, DMXL2, SLC6A11, ADAMTS15, KRTAP10-8, PRICKLE3, HELZ, FCAR, CCDC27, CYP2A13, FSTL4, NECTIN1, FOXO4, FAM163B, TTC32, PIGG, ART1, KRT13, CACNG5, LINGO1, ABLIM2, DSCAM, PCDHB8, CLEC4G, SKOR2, CCZ1B, HDAC6, ZNF594, BCORL1, ACSM2B, SLC66A2, FGF3, OCM2, SLC6A13, RTL6, OPN1MW2, KLHDC7A, ADRA2C, TMEM120A, ANKS1B, AACS, EXOC4, NLRP11, TPSG1, SMURF1, PCSK2, GABRB3, IGSF5, MTMR14, PCBP3, ZNF337, MGAT5B, NADSYN1, ZNF224, TRAPPC12, S100A12, OR7G2, EPHA8, ZNF506, ZNF773, NID1, NOC4L, CACNA2D4, ZNF383, ZNF263, THOP1, ZNF776, PXDNL, ABO, DMRTC1B, TEKT5, A4GALT, BAGE3, C22orf42, ADAMTS12, IRX2, GABRA5, MROH1, CZIB, CLN8, BPIFB3, TECPR1, EYA2, ARHGEF18, HNRNPCL1, ZNF304, VSTM2A, LCE1A, ZNF415, PKD1L2, OR1F1, ATP10A, SHISA2, MUC21, TMEM132C, LSS, BACE2, ZNF701, GPR78, SOWAHD, NEU2, PRAMEF2, USP46, LINC02210-CRHR1, APELA, SLC2A9, ANHX, ALDH1A3, STMP1, VN1R2, DUSP22, ZDHHC11, NFRKB, ATAD3A, SERPINA12, FAM180A, OR7D2, ZNF157, EXOC3, PCDHGA6, EPPK1, EBF3, KPLCE, LEP, NRXN2, CLCN4, EEF2KMT, VCX3A, TBC1D3, MAGEA2B, ZNF491, TTC34, LMBR1, FN3K, REC114, OR7G1, ZNF479, PROX1, ZNF534, PRAMEF1, GPIHBP1, KDM4B, BRINP2, PCDHA8, SLC28A1, VSTM2B, BECN2, GNAS, SPTLC1, KCNC3, ZNF473, ASNS, PCP4, KCNK12, HUNK, PTK6, PCDHB4, CT47A9, RAB40B, NAT1, G6PD, TPPP, PCDHB13, KRTAP29-1, ZNF84, OR4B1, DRC1, KCNIP3, ZNF469, CCDC120, FCN1, STRA6, TMEM18, KLK14, KLK13, VARS2, C1orf159, NANP, WFDC6, PRKX, LARGE1, MAPT, LPIN1, SLC38A8, TMLHE, TKTL1, MUC5AC, BFSP1, CFAP52, NPAP1, PLPP4, PET100, ZNF85, HSFX2, RTF2, MXRA5, ZNF880, RRP7A, CDKAL1, GTF2F1, NPHS2, PODXL, ZNF467, MGMT, ALDH4A1, GGTLC1, ISLR, COL4A1, ZG16B, PARD3, ESPNL, IGBP1, NBDY, COG7, GYG2, SMIM17, ZNF138, FAM3A, ZNF418, MRPL41, DNER, ZNF845, PASD1, GJA4, ZNF705A, PCDHA12, C14orf132, CCDC138, ZIM3, F8A1, ZNF578, CETN2, TBC1D26, CLSTN2, CA10, RFC5, TRIM64C, TRIM60, ZNF649, SYCE1, PNMA6A, FGF9, RTL1, TMEM52, IKBKG, ZNF551, NLRP9, RPL10, ZNF275, CDH23, DAW1, CNGA2, CLEC19A, ZNF559-ZNF177, PCDHGC4, RFLNA, WDR27, ZNF41, CELSR1, GPR39, PRR5, PRKAB1, PIWIL3, NUCB1, KIF16B, C10orf53, TMEM114
Column: pone.0173723.s008.xlsx-A_genes_in_dLOCKs-CD34_AML_A_alpha0dot95
Caption: Table A in **S7 Table**  Gene sets.This file contains ten tables labeled A–D.(XLSX)  Click here for additional data file

Genes (745): MIER2, COL5A1, TREX2, ZNF415, ATP6AP1, RPL10, JRK, NLRP7, ZNF813, SHROOM2, ZNF558, NMRK2, CST1, GPR143, ZNF83, BCOR, MCF2L, SERPINA6, PCDHB12, PRICKLE3, PCDHB10, HDAC6, PEPD, ZNF550, OR7D4, ZNF665, BAGE, ZNF610, BAIAP2L1, S100P, TAFA5, TBC1D25, LSS, ASIC2, NLRP11, PHF21B, OBP2A, NPAP1, TMEM130, PCDHB14, PLXNA3, ZNF880, SHC2, FLNA, ISX, KRTAP10-1, PRR23E, SSX4B, SERPINA10, SUMF2, HAUS7, ZNF20, CACNA1H, SERPINA1, NLRP4, ZFP42, RAX2, PCDHA6, CPZ, ZNF69, ZNF433, RBFOX1, ELAC2, NKX6-2, ADAMTS17, GLT6D1, OLFM1, AP5Z1, SCGB2B2, ACTR3B, VIPR2, PCDHA2, NUPR2, DYNC2I1, LRRC14, FTO, RENBP, IRX1, SOX1, STK32C, COL6A2, BAGE4, NCAPG2, DRC11, CYP4V2, PCDHA10, IFT38, NPHP4, PTPRT, ZNF816, NAA60, DLL1, ZNF551, TMEM238L, ZNF28, GRIN2A, ZNF519, TRPM2, FTSJ1, CHTF18, ZNF808, ZNF578, RNF32, ATCAY, ATP5ME, CFAP46, SLC6A18, ZNF44, TPTE, SPACA5B, NCR1, UQCRFS1, TPSB2, PHKG1, MAP2K4, DUSP9, ZNF136, GLT1D1, ZNF878, ZNF765, ZNF761, ZNF443, LRRC24, CDYL, SULF2, OR7E24, SYNDIG1, GGTLC1, AIPL1, CHST8, ZNF468, HMX1, KIF26A, SPMAP2, CST5, PARD3, KRTAP10-12, BNIP3, CDH4, ZSCAN32, CLCN4, UTP14A, PCDHA1, PCDHB11, SLC6A1, FRG1, ZNF154, MBD3L1, BRD1, ZNF264, SPACA5, DNER, RTF2, SLC25A2, ZIM2, FCAR, NLRP8, SMOC2, GRTP1, CLPTM1L, ATP2B2, SLC9A3, ZNF275, F7, OSBPL11, PPP2R2C, GRIPAP1, ZSCAN4, GCNT7, ZNF354A, ZSCAN1, FAM3A, HERC2, CSMD2, F11, ZNF99, PHF2, ZNF440, FAM209B, PRR5-ARHGAP8, PCSK1N, MUC2, VN1R2, NLRP9, PAPPA2, MAGIX, KRTAP10-3, TWIST2, TPSG1, PLP2, RBAK, ZNF454, PDZD4, ZFR2, GLB1L3, PEG3, ZNF419, THBS2, FAM53A, SYP, ZNF709, TPSD1, APBA3, CST4, ZNF677, WTIP, ZNF200, GPC1, PID1, ACTL8, CCNQ, BCORL1, PCDHB6, ANKRD30BL, KSR2, ZNF26, ZNF75A, SSX1, WDR37, ZNF525, ELFN1, LMF1, FBXO21, MATK, TMEM132D, USP29, ZNF727, DIP2C, ACTRT2, PPP1R3F, LCN1, BGN, TBL1X, ZNF320, ADRA2C, CTDP1, IRX4, ZNF354C, ZNF799, GLOD5, MAGEA1, PIGG, PCDHB5, ADGRA1, KLHDC7A, ZDHHC11, A1BG, RADIL, TEX29, PPP4R4, ZNF479, MRPL54, TJP1, ZNF460, GBX2, ARHGAP8, KIR3DL1, DNAJB6, ZNF552, GSC, ATP2B3, CST3, NLRP2, PLD5, ADGRB1, EEF2KMT, ZNF587, CEP72, C8orf82, ZNF559-ZNF177, PODXL, WDR45, CACNA1F, KRTAP12-1, CDC34, LAGE3, PCDHB16, CACNA1E, TPSAB1, OCA2, OR2C1, ASB18, DUXA, VN1R4, TMEM132B, ZNF548, KIF25, EXOC3, MUC16, NTM, BRD9, ARC, PQBP1, SLC6A3, MMD2, GOLGA3, SPIDR, L1CAM, APLN, ZNF586, SLC39A11, ZNF701, ZNF766, FAM9B, KRTAP10-2, KRTAP10-8, DAPK3, ZNF84, ANKMY1, PCDHA3, SHISA6, KCND1, LPCAT1, PCDHB2, ARHGAP4, PNCK, RBAK-RBAKDN, INPP5A, PAPOLB, ZNF317, FCN1, TMEM98, ZNF630, ZNF699, SPACA3, BAGE5, ZNF160, GLB1L2, FRG2C, XRCC2, ZNF491, ZNF174, TRAPPC2B, NDUFS6, KRTAP10-5, ERAS, ZNF8, FAT1, CST2, GPR39, MUC6, OTOS, FOXP3, PLPP2, ZSCAN20, BCL11B, MUC5AC, CIMAP1D, ZNF792, RBFOX3, TFE3, NAA10, PLXNB3, SERPINA9, ZNF30, PIM2, KIR2DL1, ZNF717, ZNF418, ZNF600, SMIM17, OPCML, EMD, PCDHA11, COL6A1, RASGEF1C, SHANK2, ZNF417, SOHLH1, MRPS2, SSX5, C19orf18, TRIML2, KRTAP10-6, AVPR2, SLC6A8, CEP290, TSNARE1, AP2A2, KRTAP10-11, ZNF773, CCT8L2, GNG13, MAP1LC3C, OR7G2, ZNF347, PLXNA1, TIMM17B, PCDHA5, COL18A1, KRTAP12-2, CPPED1, BRI3, ZNF563, PXDN, GFPT2, WAS, PDGFA, MADCAM1, DUSP28, BRINP2, UBA2, ZNF700, ROPN1B, IGSF21, LAMP1, DPP6, HSBP1, MAN2B2, PCDHAC2, ZNF648, CDH13, C16orf82, ZNF835, FAM50A, SNTG2, GPR78, FTCD, PPP2R2D, ZNF814, LINS1, ZNF135, PORCN, SLC41A3, EHMT1, COL22A1, SNURF, XPNPEP2, AGAP1, ZNF597, ZNF599, GATA1, SNX29, OR7G3, PCDHB7, ZNF776, SOX8, ARHGAP44, HRH1, ZNF181, PCDHA12, KIAA1328, PCDHA8, TPGS1, ASTN1, ERVV-1, PROZ, VN1R1, PCDHB9, TFAP2C, KRTAP12-4, SLC35A2, DNASE1L1, OR7G1, CCDC120, TPPP, F10, TSHZ2, ZNF182, PIRT, PRIM2, TUBA3C, ZNF302, LCN9, SIN3B, ZNF534, GALNT17, C1orf94, ZNF844, PCDHB4, TAF4, ZNF329, PCDHB8, KCNK9, HMGB4, ZNF543, ZNF416, SUV39H1, LRRC3, KCNG2, EIPR1, BRSK2, SERPINA3, EPN1, TRAPPC9, MYT1L, ZFP2, SLC49A3, TJP3, ZNF544, SOX9, UBE2G2, SNRPN, SDK1, TEKT5, RFC5, FBRSL1, ZNF354B, ZNF331, RAMP3, MRFAP1L1, MTUS2, PRKCZ, KRTAP10-7, CLK4, SLC38A5, SLC6A11, ZNF605, C16orf90, SHH, ZNF439, ABCD1, ZNF211, RFPL4A, WWC3, ZIM3, CELF4, ERVV-2, SERPINA2, BANP, SRPK3, ZNF442, AFDN, SORCS2, NPTX2, MAD1L1, BRI3BP, ZNF547, SLC10A3, OTUD5, CFAP74, UNC5A, DACT2, SLC19A1, BCAP31, AJAP1, FZD10, PCDHAC1, ZNF611, KCNT1, SPATC1L, ZNF749, PCBP3, PCDHA4, ARHGEF7, MEFV, WDR13, ZNF470, OR7D2, ZNF274, ZNF497, AURKC, TIGD7, IRX3, DPRX, BSG, SERPINA11, SSX4, RDH13, ZIK1, EBP, B3GAT1, ZNF530, THEM6, ZNF251, MYOCD, PLXNA4, AACS, GP6, ZNF879, FAM20C, MOB2, BARX1, RFPL4AL1, ADPRHL1, GPKOW, LMBR1, BECN2, SSR4, PCDHA7, BAGE3, ZNF845, DNAAF5, PSAPL1, ADCY1, ALDH1L1, CCDC22, PCDHA9, PCDHB1, TTC34, WSCD1, KRTAP10-4, BMP7, SNX19, TERT, TOLLIP, ADAMTS2, ZNF625, IDH3G, C1QTNF8, MTNR1A, ZNF805, PCDHB3, SHISA9, FAM209A, SPO11, ASB1, RBM3, PTPRN2, TKTL1, ZNF34, ATF7IP2, TPTE2, NKD2, AFAP1, LYPD1, GABRB3, KIR2DL4, OR1M1, ZNF606, C2CD4C, ARHGAP39, ABLIM2, ALG1, CAMTA1, GRM6, HDAC4, NSMCE3, WFS1, TRAPPC12, SERPINA12, EPS8L1, ENTREP2, ZNF480, AUTS2, KLKB1, PAEP, ZNF528, CERS3, ZNF263, PSCA, HK3, ZFP92, NLRP13, PRAF2, ELF4, PCGF3, NCKAP5, KRTAP10-9, PCDHA13, GABRA5, MAPK9, DLGAP2, PCDHB13, ARHGEF10L, LRPAP1, TCERG1L, KIR2DS4, JAKMIP3, SASH3, FRG2, ZNF716, RXRA, KRTAP12-3, ZSCAN22, ZNF763, ZNF837, UBL4A, CHCHD2, ZNF816-ZNF321P, KIR2DL3, FAM120B, ZNF671, TBC1D22A, SLC12A7, APBA2, FAM135B, PRR5, ZNF134, F2RL3, SLC6A19, KIR3DL2, CACNA1B, NOS1, ZNF559, PRKAR1B, KRTAP10-10, CAMSAP1, WDR27, HS3ST4, ZDHHC9, FRMD1, LY6K, YTHDF1, DHCR7, GZMM, HAUS8, ZNF772, OR1F1, CHFR, COBL, SERPINA5, TMEM52, MYL5, GABRG3, SLC66A2, FCN2, CST7, GABRD, KIR3DL3, ZNF17, TRMT44, ZNF71, CPAMD8, ZSCAN18, VSTM2B, NLRP5, DPYSL4, EMP2, ZNF256, TRIML1, TSPEAR, ZNF304, GDI1, IRX2, ZNF587B, ZNF549, TPO, PCDHB15, ATP11A, DNAH9, PDE6B, SSX3, GRIK3, MRFAP1, GLI2, TMEM18, LARP4B, ZNF721, GALNT9, ZNF492, SERPINA4, ADARB2, PIERCE1, SSTR5
Column: pone.0173723.s008.xlsx-A_genes_in_dLOCKs-CD34_AML_A_alpha0dot99
Caption: Table A in **S7 Table**  Gene sets.This file contains ten tables labeled A–D.(XLSX)  Click here for additional data file

Paper: PMC5354391 (part 12 of 19)
